Paper: PMC8568192
Source: Rummagene, which extracts columns of genes from supplementary tables. Genes are given as human symbols even where the study used another organism, and not in the table's order.

Column: pgen.1009849.s004.docx-3-Gene
Caption: the annotation matrices using the features selected from each trait (see more details in **S1 Text**)  Supplementary notes on methods and results.Fig A. Multi-trait analysis can accurately estimate the proportion of shared risk genes and single-trait risk genes when one annotation is effective or no annotation is effective. Fig B. M-DATA can control FDR under different simulation settings. Fig C. Type 1 errors under different simulation settings. Fig D. AUCs under different simulation settings. Fig E. Multi-trait model with annotations has more increase in power than multi-trait model without annotation when the effect size of annotations is stronger. Fig F. Multi-trait models can control FDR when the effect size of annotations is stronger. Fig G. mTADA is more conservative than M-DATA for FDR control. Fig H. Venn diagram of identified genes in different models for autism. Fig I. Multi-trait analyses prioritized additional genes with high posterior probability of being shared risk genes for autism. Fig J. Venn diagram of genes identified by M-DATA and mTADA for autism. Table A. Summary for Functional Annotations. Table B. Significant genes (FDR<0.05) identified by M-DATA. Table C. Parameter estimates of M-DATA multi-trait analysis of CHD and autism. Table D. Time comparison of M-DATA and mTADA under multiple settings in the simulation study. Table E. Comparison of M-DATA multi-trait models with the results reported in mTADA.(DOCX)  Click here for additional data file
Genes (23): ACTB, CDK13, CHD7, CYP21A2, FRYL, GATA6, GPBAR1, KDM5B, KMT2D, LZTR1, NAA15, NOTCH1, NSD1, POGZ, PTEN, PTPN11, PYGL, RAF1, RBFOX2, RPL5, SAMD11, SMAD2, SOS1

Column: pgen.1009849.s004.docx-4-Gene
Genes (37): ADNP, ANK2, ANKRD11, ARID1B, ASH1L, ASXL3, BRF1, CHD8, DNMT3A, FOXG1, FOXP1, GIGYF1, HECTD4, HIVEP3, KDM5B, KDM6B, KIRREL3, KMT2C, KMT5B, LMTK3, NAA15, NUDT17, PHF3, POGZ, PRKAR1B, PTEN, PTPN11, SCN2A, SET, SHANK3, SLC6A1, SPAST, SYNGAP1, UBN2, UNC5B, WAC, WDFY3
